Paper: PMC4898408
Gene lists read by software from the paper's tables and supplementary files (Rummagene). Names were converted to human gene symbols, whatever the organism studied; row order is not kept.

Column: 12967_2016_Article_921.nxml--Putative_target_of_GSZD
Caption: components in the nine GSZD herbs. As a result, the nine GSZD herbs shared **1**  Information of similar known drugs and the corresponding putative targets of GSZDFAAHPLA2G1BNR3C1SERPINA6CHRM1GABRA1HTR1DHTR1BNOS2PTGS2OPRM1OPRD1FNTANAGLUCHRNA2
Genes (15): CHRM1, CHRNA2, FAAH, FNTA, GABRA1, HTR1B, HTR1D, NAGLU, NOS2, NR3C1, OPRD1, OPRM1, PLA2G1B, PTGS2, SERPINA6
